Paper: PMC12286604
Source: Rummagene, which extracts columns of genes from supplementary tables. Genes are given as human symbols even where the study used another organism, and not in the table's order.

Column: elife-98372-supp1.xlsx-Supplementary_File_1-Supplementary_File_1_Top_100_co-dependent_genes_of_WSB2
Genes (99): ARIH1 PTPRF RILPL2 FBXW8 HCAR2 MORN3 BCL7A NEU4 GRM2 HMGCR IGF1R TBX20 CEP55 THOC6 ACOXL TMEM233 CLIP1 RFLNA HAND2 MYH9 UBE2F TRA2B RIMBP2 ADCYAP1 CHFR EIF4G2 STX2 ATG4B CAPN11 ATP13A1 DDB1 TUBGCP3 COPS7B PITPNM2 GSTA4 TAF15 MPHOSPH9 ATP6V1G1 BRI3BP ATP6V1B1 KBTBD2 RBM33 ATP1A1 PTEN HNRNPUL1 PMAIP1 CIT PCM1 TAOK3 LDB1 KDM2B CDC50A MYT1 DHX9 ACADS MGAT2 LIN28B NAA15 CDK5RAP2 RNFT2 IRS2 ZNF664 GABPB1 ORC6 PRKAB1 THAP3 IGF2BP1 CNPY2 ZNF84 GLT1D1 LMOD1 IL31 YBX1 BCL2L1 MAP10 RAB6A BAX NAV3 TPX2 GATA3 MYC CCER1 AFMID ABHD13 MMP8 FADS2 MYL2 DEPDC4 CHMP4B PATZ1 SOX11 GBX2 MSI1 TMEM120B PIK3R3 ISL1 ARHGAP29 BCL2L2 MCL1
